Paper: PMC6832727
Gene lists read by software from the paper's tables and supplementary files (Rummagene). Names were converted to human gene symbols, whatever the organism studied; row order is not kept.

Column: v1.xml-Table_2-Gene_Target
Genes (28): S100A9, IL6, CTSF, ASGR1, SPP1, HAMP, C1R, IGFBP1, THPO, NAAA, CRP, IL18BP, CA3, CCL23, IBSP, BMP1, H3C2, EPO, TNNT2, PLA2G2A, CHI3L1, PAPPA, CKM, TNNI2, MED1, CTSV, LAG3, FN1
